Paper: PMC13564770
Source: Rummagene, which extracts columns of genes from supplementary tables. Genes are given as human symbols even where the study used another organism, and not in the table's order.

Column: v1.xml-Table_1-Unnamed_0
Genes (17): EZH1 DNMT1 KDM3B TET3 TET2 TET1 KDM4B DNMT3A EZH2 KDM4A SETDB1 KDM6A KDM6B KDM3A KDM4C JMJD1C DNMT3B

Column: v1.xml-Table_2-PGCLCs_Cluster_Total_Number_1354
Genes (21): NANOG STRA8 PIWIL2 STAG3 SALL4 PDPN SYCP3 KIT DDX4 SOX15 CXCR4 SYCP2 POU5F1 TFAP2C ALPL LIN28A SYCP1 DAZL DPPA3 PRDM1 KLF4
